Paper: PMC9928553
Gene lists read by software from the paper's tables and supplementary files (Rummagene). Names were converted to human gene symbols, whatever the organism studied; row order is not kept.

Column: CNS-29-878-s001.docx-0-name
Caption: 15 s and 60°C for 60 s. The primer sequences are shown in Table **S1**  Figure S1. FAP has no effect on the proliferation of GBM cells. Figure S2. CXCL8 was positively correlated with the expression of markers of M2 macrophages, including CD163, CD206, CD204, and CD301, in both LGG and GBM based on TCGA dataset. Figure S3. Examination of phagocytosis in U937‐derived macrophages using Cell Meter™ Fluorimetric Phagocytosis Assay Kit (AAT Bioquest, Cat# 21225). Table S1. The primer used for Quantitative Real‐Time PCR in this study  Click here for additional data file
Genes (6): GAPDH CDH1 CDH2 SNAI1 TWIST1 FAP
